Paper: PMC11608271
Gene lists read by software from the paper's tables and supplementary files (Rummagene). Names were converted to human gene symbols, whatever the organism studied; row order is not kept.

Column: 41368_2024_328_MOESM2_ESM.docx-1-Unnamed_0
Genes (5): BGLAP GAPDH MRC1 RUNX2 CD86
